Source: Rummagene, which extracts columns of genes from supplementary tables. Genes are given as human symbols even where the study used another organism, and not in the table's order.

Genes (13): TREM2, NGF, NPTX2, NRGN, GRN, CHI3L1, IL15, ICAM1, SYT1, PGF, GFAP, SV2A, VEGFD
Column: 13195_2024_Article_1591.nxml-Table_2-Unnamed_0; 13195_2024_Article_1591.nxml-Table_3-Unnamed_0; 13195_2024_1591_MOESM1_ESM.pdf-2-Unnamed_0; 13195_2024_1591_MOESM1_ESM.pdf-32-Unnamed_0

Genes (11): GFAP, NRGN, CHI3L1, SV2A, ICAM1, IL15, GRN, NPTX2, PGF, TREM2, VEGFD
Column: 13195_2024_1591_MOESM1_ESM.pdf-6-Unnamed_0; 13195_2024_1591_MOESM1_ESM.pdf-16-Unnamed_0

Paper: PMC11470552
